Gene lists read by software from the paper's tables and supplementary files (Rummagene). Names were converted to human gene symbols, whatever the organism studied; row order is not kept.

Genes (13): ANKDD1B, ANKRD31, BSND, CERT1, CIMAP2, CYB5R5, DDX56, MYL7, NUDCD3, POC5, POLK, POLM, PPIA
Column: FSN3-13-e70293-s001.xlsx-Table_S14-Unnamed_5; FSN3-13-e70293-s001.xlsx-Table_S14-Unnamed_8; FSN3-13-e70293-s001.xlsx-Tbale_S15-Unnamed_1

Paper: PMC12121511
